Paper: PMC12694833
Gene lists read by software from the paper's tables and supplementary files (Rummagene). Names were converted to human gene symbols, whatever the organism studied; row order is not kept.

Column: pone.0319364.s001.docx-13-Unnamed_0
Genes (7): ATP5PF, F2, F3, F5, F7, F8, F9
